Source: Rummagene, which extracts columns of genes from supplementary tables. Genes are given as human symbols even where the study used another organism, and not in the table's order.

Genes (6): CD163, HMOX1, IL10, ITGAE, MRC1, TGFBR2
Column: main.nxml--Other_markers
Caption: association of these molecules with inflammation, repair, or suppression of inflammation is summarized in **Table 1**  Protein Markers Used to Study and Characterize Macrophages, Monocytes, and Dendritic Cells in the GI Tract, Whether Associated With Proinflammatory or Anti-inflammatory States of the Cells or as Markers of Phenotype and Cell TypeMarkerMCP1CSF1BMP2CD115CX3CR1MHCIICD68F4/80CD64CD11cCD62LGr1MyD88

Genes (8): BMP2, CCL2, CD68, CSF1, CSF1R, CX3CR1, FCGR1A, SELL
Column: main.nxml--Unnamed_4

Paper: PMC4817106
